Source: Rummagene, which extracts columns of genes from supplementary tables. Genes are given as human symbols even where the study used another organism, and not in the table's order.

Genes (1012): RAB3D, STMN1, RBM19, SLC27A4, RDH14, LRFN1, SPATS2, ZBTB7A, PDCD6IP, HTT, SMYD5, HPF1, PRMT9, QSOX2, TUBB3, SBNO2, DSN1, RETREG3, PFN1, CD3D, GABPA, BCCIP, CBFA2T2, NDUFS3, BMI1, LRP4, FASTKD2, PLXND1, TST, SENP5, LMNB1, PCMT1, TIMM23, CREBBP, CRYZL1, RPA2, DTX2, TBL2, MTCL1, GMPPA, INIP, MRPL48, TACC3, PIEZO1, ZNF687, ZNF184, BCL7A, NDUFV1, SEC11A, STUB1, MTPAP, ACTR10, ZNF224, ANAPC4, PIK3CG, CARD11, ARL8A, AGAP2, IRF2BPL, FZD5, MED14, POLR2D, EEF1AKMT4, NUMB, EDRF1, RASA2, STK11IP, LACTB, CFAP47, PDCD7, TAOK3, CDK8, TRPT1, ACTN1, SMNDC1, PEAK1, GRWD1, FARP2, ASCC2, DHX16, AP4S1, TPR, ZNHIT6, KIR3DL2, VPS39, APBA2, ACBD3, CFAP20, TDP1, LDB1, MAP4K4, MAGT1, CHMP4B, CLASP2, GPATCH4, TERF2, STMN2, GGA1, CEP43, LUZP1, ATXN2L, CCDC117, POLR3E, SENP7, FAM186A, ZBTB17, GTF2F2, BICD2, DNAJB11, PPFIA3, TRA2B, SLAIN1, HIPK1, GRK3, TARS2, H2AC14, FADS2, MAFK, SPTBN1, MSH6, TRIM32, ECM1, ZRANB2, DSG1, GSE1, ITCH, EIF1, PDCD11, ZNF791, KPNA3, DDX49, UBLCP1, PRAME, SELENOH, PHF3, TAF15, SARNP, ZNF107, LGALS8, RPAP3, FLVCR1, CDC42BPA, FHL3, PRORP, ATP6V1A, CDC40, ATP1B1, UNC119B, ATL3, ZNF444, USP42, ZNF830, PA2G4, ZKSCAN8, RO60, HADHA, GPD1L, BTN3A3, XTBD1, SMARCA1, SQLE, AFF1, CLPB, TIMM44, TOMM40, IGF1R, MCU, MTSS2, MDH2, HARS1, NFAT5, SKP2, NAPA, EMC7, C1orf50, OXSR1, QTRT1, MRPL47, GPATCH11, DHX29, MICU2, GTPBP1, UNK, LAP3, NOP16, MED23, SGO1, ZFYVE16, ARHGAP1, HDAC3, STX8, ACSS1, DTYMK, RNPEPL1, VLDLR, N4BP2, NMUR2, NVL, ARAF, TAPBP, CAMKK2, GID8, MTX2, AP2M1, CIRSR, PPIL6, MPHOSPH8, SFXN2, RIMOC1, PIK3R1, HNRNPA1, DHX57, RGPD1, MAIP1, ZNF526, RFT1, DENND4B, SCG3, SS18, WDR37, NSDHL, NSA2, STAMBPL1, INPP5K, HACD2, FNBP4, CDC42, ATF7IP, SECISBP2, AVL9, PDIA5, FAM117A, ATF1, DDHD2, PRUNE1, MAP4, PARP9, LAMP1, ALDOC, PCCB, FBXO30, NDC80, GMEB2, PPIL1, BORCS5, LMBRD2, USP20, EIF2B4, TMX2, ABCB8, MAPK1IP1L, TMEM38B, GTPBP3, RPS15A, CTR9, CENPH, CDCA5, ATP13A3, GAS2, DYNLL1, NAA30, LSS, SCAP, NPM1, LYZ, RBBP5, RPN1, LRWD1, VPS37A, RLIG1, PCCA, USP37, GLDC, TBCCD1, MED6, LRRC41, FCSK, DENR, MPRIP, MED15, AKAP13, NCAPH2, RAB6A, CDAN1, PSMF1, EMC4, MIA3, STING1, H1-5, FIG4, ZSCAN21, DHX40, RASAL1, UBE2N, MAP2K3, CLK3, RAB27A, NDUFS6, SERPINB12, ARGLU1, PGRMC1, KCMF1, ABRAXAS2, TICRR, ANO6, GCLM, RNF10, KLF16, TMEM231, MARCKSL1, DHCR24, CEP97, NRROS, FAF1, PITPNA, ATPAF1, CHCHD3, PHC3, RNASEL, CCNB2, SURF2, PHF19, STAT6, DSCC1, ANP32A, MIA2, TTC39C, CCS, SCD5, PDPR, TTC27, SGPP1, ZBTB14, ZNF146, KPNA4, AP1G2, TBCE, PPP2R5E, EPHB2, IKZF3, TTC9C, UBAP2, PIGK, FAM114A2, RFTN1, POLR1D, GLRX5, URGCP, FBXO41, CFAP97, SUMO2, RCOR1, GNAI2, GCFC2, COX5A, YY1AP1, MED31, WDR75, CSNK1A1, RTTN, UFSP2, RAVER2, SSH2, GAPVD1, LYRM7, NSL1, ARMCX3, HPS6, BYSL, RAD54L, EIF5, METTL5, NSUN4, EIF1AD, DGKE, FTSJ1, KLK7, HACL1, TTF1, SUCLG2, CHCHD2, CLPP, SFMBT1, DSP, ORC6, DHX33, WAC, GTF2F1, DCXR, BRIP1, TREX1, C2CD5, SYTL2, A2ML1, DAG1, DMBT1, RPS11, NAP1L4, INPP5B, STIP1, MAD2L2, MTMR3, CD1C, DDHD1, NCK1, ZWINT, TAL1, SNAPIN, SRPRB, FCF1, MACROD1, ENY2, GNB2, ZNF681, MYLK, PLEKHG2, CENPV, RPA3, COX6C, STAT5B, RETSAT, SPAST, TIFA, BAG5, LIMK2, RAB18, CORO1B, TAP1, PEX6, YPEL5, VAV1, H1-2, DOHH, PREB, PEX19, CMPK2, LRRC42, RNPC3, TMX4, ARHGAP19, IDH3A, MRPL23, ABCB6, LIN37, MRPS14, SPCS3, TBC1D10A, PTPN7, CD81, FAM237A, GLIPR2, IBA57, RMI2, SENP6, ALAD, SIN3B, FBXO7, COMT, GDAP1, ZNF654, THAP4, TET2, POLR2G, TREML2, TEX264, SLMAP, CLN6, CWF19L2, RPN2, NDUFA5, CD226, VMA22, GPT2, SERPINA12, CCDC59, TYW3, HSPB1, TPMT, RRAGD, LONP2, ZGRF1, ZMIZ1, FLII, TJAP1, CIAO1, MAN1B1, CRACD, NCOA7, CERS2, BLM, SREK1, ATP6V1E1, MYH10, CDYL, COG4, CPOX, PARP1, TANK, VDAC1, PALD1, SFXN4, UBXN1, OSBPL8, NIPSNAP1, TBC1D24, COG8, CD7, ARHGAP9, BECN1, PEX3, FTH1, ZNF699, NMD3, CENPF, RNF40, H1-10, CAST, CAPZA2, ACSL1, GNA15, ANKRD50, CSNK2A1, ERAL1, VPS41, HERC6, SMYD3, C1QBP, PMS1, PGAM5, ZMAT5, MAGOHB, DHRS13, YEATS2, ERCC6, AKT1, GYS1, KRIT1, ENO2, ZC3H3, PARP12, RTN3, MRM3, RAB3IP, HDGF, ZNF552, FOXP4, ATG4B, CYCS, CLIC1, RBMS1, RPL35A, EIF4E2, UBXN7, ARHGAP26, MTX1, BRD8, RELCH, MLLT11, FBXL18, TTC1, RBM33, LGALS3BP, SUPT6H, IREB2, TENT4B, MRPS34, ANKMY2, FCHO1, NDUFB10, CNOT6L, NUDT16L1, ZNF317, OPA1, LEF1, STAMBP, HACL2, OXCT1, ITPR2, CSTA, SAFB2, PC, DENND3, GATB, RCOR3, UBE4B, CHTOP, PRMT7, TANC1, DENND6A, ECH1, PRR36, NHERF1, HSPA14, ZNF727, COPZ1, DCAF13, GBE1, RNF150, TROAP, NUDT6, PLXNB2, EMSY, MBD4, RPL23, ABR, MAD2L1, CKAP4, TAOK2, CSTF2, PARP16, WASHC2C, DHX35, DUSP3, MFN2, SERPINH1, FAM234A, RAD17, PUM2, COPS6, WDFY3, VDAC3, ZNF624, APPBP2, PNPT1, TSR3, FSD1, LZTS1, ZNF462, ZNF217, PLEKHA1, RAD54B, PIGA, FKBP1A, DDX21, PKP1, ZNF160, SRSF7, VMA12, AP1M1, MAPK9, PALLD, ZNF672, TRABD, PSIP1, TAF1, SLC25A19, FHL2, NME3, MRPL15, ZKSCAN4, PPP1R18, ECHS1, WDR41, COMMD9, CNNM3, NOP14, GAS7, NCEH1, NDUFA7, RCC1, PATZ1, PIK3C3, UBE2L3, SNX27, GSTP1, NSD1, CASC3, UBXN6, LMO3, LIG4, HSD17B7, JAK3, TTF2, PSME4, ADGRE5, SNRNP25, PMFBP1, KMT5A, LAMTOR5, CPAP, POLE3, EMC1, ANXA1, KBTBD11, PROSER2, EPHA3, TRNAU1AP, CABLES2, COL1A2, ANTXR1, RABGGTB, TLK1, VIRMA, SYNJ1, ZNF101, RHOT2, CUL2, RPL8, RNF14, EIF4A2, LCORL, AGFG2, CEP44, UNC13A, SPTBN2, SPTAN1, UBE2J1, AMBRA1, TLE4, GPX1, ERO1A, ARL1, RPGR, STRN3, NADK, MTFR1L, DNM2, NLRC3, PECR, PGRMC2, SLC12A9, DPY19L1, PPP1R12C, S100A14, CMIP, TUBGCP5, RSAD1, VTA1, TANGO6, LACRT, NARS1, SBSN, TUBA1B, TBC1D23, TTC17, DCTPP1, MFGE8, TBCK, G3BP2, PMF1, PGPEP1, MSI2, WDR83, UBE2G2, FGFR1, CPA4, SLC25A13, MYG1, PYM1, RAP1B, CDK13, UBTF, REXO1, MCCC2, ZNF813, SASS6, TBCA, CBX2, PNPLA2, BAHD1, NDUFB3, RAB5A, DGKH, FBXO38, PIGR, ATXN1L, UGP2, ZNF280C, NIT1, PUS3, CHD8, RPS2, AFTPH, DSC3, TAPT1, CENPB, GPS1, CWF19L1, SEPHS1, MLST8, PPM1H, KMT2B, DMXL1, ARMC10, RUNX1, RHOT1, NPTN, ALG9, GGA3, TEX10, TTC5, SNRPA1, CAMK2D, PYGB, ZKSCAN3, UQCRFS1, GGA2, CPNE1, MND1, FADS1, EIPR1, TRPV2, CFAP410, NELFCD, CTSG, DNAJB14, ITFG1, HK1, STX17, TOLLIP, HADH, BANP, STRA6, MYADM, XPO4, ERAP2, KCTD5, CDC6, RBM34, MRPL41, TRMT44, CDK1, IMMT, GLCCI1, NAT1, TMEM131, UCHL5, RAB14, BAP1, JCHAIN, TMEM201, NDUFV2, MRPL20, C5orf24, ARHGAP32, SUDS3, NUCLEOLIN, HAGH, MVK, SH2D1A, USP25, MCCC1, ZRANB3, ECHDC1, RAB7A, ZNF292, ZNF14, H2BC26, TOX4, POLR3F, WWP2, RIC8A, FAM120C, NCOA3, STK10, FYTTD1, TAF5, VGLL4, STAT2, GIMAP1, RNF114, ITGA3, ECE1, PIP, PICALM, SLC12A2, NEU3, CAAP1, CCDC88C, DLG1, UTP6, NEK9, EVI5L, MFN1, HLA-B, HSDL1, NUDT4, DLG5, GPAA1, ABHD5, RAB5C, DDOST, SLC39A14, BIN2, ZNF264, AGK, ZNHIT3, MRPL57, ACTR1B, FGD3, SNAP29, HNRNPA3, ANKS1A, ZNF559, RIPK3, XRCC3, MYL12A, RAD18, GPAM, TMUB1, VPS35, SEC22B, RASGRP2, CTSC, EYA3, GNB1, LIMS1, NPHP4, SYNCRIP, TANC2, PRIM1, KLHL22, JUP, GFI1, MBNL1, PCYT1B, CCDC125, PIN1, TRMT11, RPS13, DDX59, SENP2, RAB39A, MRPS28, MRPL43, ALYREF, RBM3, HNRNPUL2, ESYT1, ZNF77, AK2, TUBB8, WDR59, SPCS2, ZWILCH, DHX34, SCAPER, BET1, MCM10, STXBP1, CERT1, ALDH1A2, DYNC1I2, RPS6, CSTB, KMT2D, CBX1, PKM, KIF18A, RASGRP1, FBRSL1, L3HYPDH, PRP4K, TMED3, PLCB3, S100A10, MBLAC2, CEP76, MICU1, HDGFL2, TUBB4B, ATXN7L2, ZFP2, MRPL24, MEF2D, ZBTB35, SLC9A1, SCCPDH, GLS, H4C1, SEPSECS, CERS6, CCP110, SNRPA, ITGA1, HNRNPC, MAPT, TMEM263, MTCH2, EPN3, HAL, FCAMR, R3HCC1, RPL24, ATP5MK, MAP3K15, PRAF2, BRIX1, TALDO1, PIGN, RPL37A, IMPA2, KATNBL1, LMNB2, ADAM22, AGTPBP1, HPS4, PTRH1, EHD4, PTRH2, GIMAP7, ZNF557, METAP2, STT3B, ZNF189, HDAC7, PHF14, ATIC, KPRP, CLGN, CLTB, YME1L1
Column: media-3.xlsx-Supplementary_Table_2-Unnamed_70
Caption: the solid support. The total tally of identified proteins stood at 3602 (Figure 2A, **Supplementary Table 1**)

Genes (802): IQSEC1, RCOR1, SENP2, GPT2, N4BP2, PMF1, PKM, AGAP2, PEX3, SERPINA12, NIT1, MAFK, ATXN7L2, ZNF280C, KLHL22, ARHGAP19, ATP5MK, EIF4E2, AGK, UBE2G2, IBA57, SNRPA1, LAP3, GGA2, ARHGAP1, LZTS1, NDC80, MICU2, WAC, USP25, SERPINB12, COPS6, FAM114A2, ZBTB35, FCAMR, PA2G4, PDCD7, TMEM201, CCDC117, DHX57, PIGN, MRPS28, PYGB, SUPT6H, SKP2, BRAP, PIN1, EMC4, ACTR10, CTSG, PDPR, TOLLIP, MSI2, DDX49, STK10, TARS2, TREML2, ZNF526, MRPL15, TALDO1, AVL9, EDRF1, SNRPA, MARCHF5, TRIM32, DNAJB11, NDUFS3, EVI5L, ZNF813, SYNCRIP, KPNA3, CD3D, GLS, FAM237A, AP4E1, FZD5, DDHD1, RFTN1, ENO2, ZBTB7A, EPHA3, TRA2B, SMYD5, NSUN4, GLCCI1, ITGA1, DUSP3, SYTL2, GMEB2, PIGK, ARL1, ZKSCAN3, DSN1, PARP9, UNC119B, CIRSR, HERC6, UBE2L3, MFGE8, POLE3, EIPR1, MRPS14, RAD17, NMUR2, MIA2, CCDC59, RPAP3, DHX29, STRA6, HARS1, LAMP1, ABCB8, RMI2, MLLT11, FAM186A, PALLD, ABCB6, AMBRA1, LAMTOR5, ABRAXAS2, STAT6, TMUB1, PNPLA2, ANAPC4, FCF1, REXO1, KATNBL1, THAP4, PHKA2, TROAP, EPN3, STAMBPL1, RCOR3, UQCRFS1, SCAPER, NAPA, DDHD2, NCOA3, PROSER2, PDIA5, KMT5A, MRPL43, RIPK3, TENT4B, PCMT1, CBX2, HACL2, CENPB, STAT2, GPAM, PPIL6, RTN3, DENND4B, VPS35, ANKS1A, ATXN1L, NDUFV2, KBTBD11, LRFN1, MAD2L1, COMMD9, MBLAC2, MCCC1, JAK3, SURF2, MBNL1, BRIX1, FASTKD2, TAF1, MTCL1, ATIC, CBFA2T2, SENP7, APBA2, ARHGAP32, UBXN1, EHD4, VGLL4, CWF19L1, HSPB1, GAS7, SLC25A13, PPP1R12C, CAMKK2, TERF2, ZNF654, TIFA, MTSS2, WDR41, MAP4, EMC7, CDC40, SEC11A, HAL, SBNO2, ALDOC, PLXNB2, CBX1, CFAP410, DAG1, TMED3, PYM1, SRSF7, RLIG1, ZNF687, SH2D1A, ZNF727, EMSY, CDC6, HPF1, FTH1, ZBTB14, SLC12A2, TTC1, ZNF830, DPY19L1, STMN2, CSTA, POLR2G, HNRNPC, CIAO1, ZNF699, EEF1AKMT4, STAT5B, HLA-B, GMPPA, HACD2, HPS4, GPD1L, PUM2, ARMCX3, LRRC41, ZNF292, CRACD, FARP2, YY1AP1, NFAT5, GID8, PITPNA, CSTB, STMN1, SFXN2, ITGA3, RNPEPL1, C1QBP, CHTOP, UBLCP1, PECR, RAVER2, RASA2, G3BP2, NHERF1, AP4S1, R3HCC1, RIC8A, NUDT6, APPBP2, TAOK2, SLC12A9, HAGH, UBE4B, COX5A, TMEM38B, ADAM22, CTSC, FIG4, ZWILCH, PTRH1, TTC17, SAFB2, MED14, UNC13A, RASAL1, MCCC2, ZNF264, ACBD3, PEX6, L3HYPDH, UCHL5, TIMM23, MCM10, PLEKHG2, MRPL24, NCK1, ANP32A, CPA4, RAD18, DHX35, PRAME, MTPAP, C2CD5, TRPV2, CLK3, GATB, SLAIN1, TLE4, CSNK2A1, CLPP, URGCP, HACL1, MAP4K4, MED6, NDUFV1, MSH6, ZKSCAN4, CNNM3, NAP1L4, ARGLU1, LGALS8, HPS6, FSD1, GPATCH4, H2BC26, MTX1, CHCHD2, SECISBP2, ZNF101, ZNF559, A2ML1, CLIC1, ZC3H3, GTPBP1, ZNF681, GBE1, PUS3, ITCH, RBMS1, GPX1, TMEM131, TTC27, LIMS1, COPZ1, RASGRP1, MRPL23, TICRR, ZNHIT6, GSE1, TBC1D23, MAGOHB, TJAP1, XRCC3, PIK3CG, QSOX2, SCAP, LIG4, NCEH1, TBCCD1, ZNF224, SEPHS1, RAB3D, RBBP5, ZNF14, PATZ1, UGP2, MYL12A, INIP, SEPSECS, CMIP, CEP43, TBCA, FYTTD1, LACRT, TTC39C, RNF40, ACSS1, FCHO1, AP1G2, NDUFA5, CAAP1, DCAF13, AGTPBP1, ZNF552, AFTPH, XPO4, ALYREF, VIRMA, ZFP2, CAST, FBXO7, PGPEP1, MPHOSPH8, ZRANB3, DGKE, SNAP29, MAP3K15, LMO3, FAM117A, SELENOH, HADH, KIF18A, SSH2, HDAC7, RPS13, SNRNP25, TRPT1, PARP12, CNOT6L, CORO1B, FBXO30, BAHD1, ARL8A, RNF150, ZNF77, KIR3DL2, CDK13, TBC1D10A, MYH10, INPP5B, FKBP1A, BYSL, BECN1, NMD3, GRWD1, FHL3, FLII, TEX10, CD7, OXSR1, SLC1A4, AKAP13, ZMAT5, HSPA14, MBD4, METTL5, GLDC, ECM1, ORC6, DCD, PALD1, MLST8, GLIPR2, VPS41, AFF1, RELCH, GTPBP3, CFAP47, ATG4B, ANKMY2, H1-5, ALDH1A2, PC, TBCE, DHX16, BORCS5, ITFG1, CSNK1A1, CASC3, ECHDC1, ZNF189, TMX4, DYNC1I2, CCS, RETREG3, CERS2, PIEZO1, POLR2D, AP1M1, CFAP20, DNM2, LYRM7, CRYZL1, GPAA1, DHX40, TDP1, RABGGTB, NDUFB3, MRPL48, AGFG2, DDX59, NADK, MAPK9, NRROS, BICD2, SYNJ1, TUBGCP5, KCMF1, GNAI2, RBM3, WDR59, AKT1, CENPH, ECE1, ATP13A3, ZNF557, CDCA5, VMA12, STUB1, MVK, CENPV, PCCA, TRNAU1AP, JCHAIN, LEF1, MRPL57, MTX2, CCDC88C, LRWD1, COG8, RNPC3, SCG3, CARD11, IRF2BPL, TMEM263, POLR3F, PPM1H, CABLES2, SPAST, UTP6, WDR37, BTN3A3, MRPL47, GTF2F2, GABPA, CPOX, COX6C, ZFYVE16, FGD3, ATF1, KPNA4, WDR83, VMA22, CENPF, DCXR, ANO6, STX17, CD226, UBE2N, RAD54L, CUL2, MTFR1L, SUCLG2, IKZF3, ZGRF1, ZNF444, NDUFB10, NOP16, ZNF107, FLVCR1, C1orf50, COG4, NME3, PTPN7, TAF15, PRUNE1, TREX1, DENND3, PPIL1, ZNF217, ERAP2, EYA3, MAPT, NUMB, LCORL, DHRS13, VPS37A, GLRX5, SENP6, ATF7IP, PRORP, SFMBT1, MAN1B1, USP37, ZNF160, TUBB3, BMI1, MYLK, ARHGAP26, S100A10, SPATS2, ADGRE5, PLEKHA1, TOX4, ZNF672, ERO1A, LONP2, FAM234A, ZSCAN21, PHC3, NUDT16L1, CEP76, ACTR1B, MAP2K3, DTYMK, GDAP1, PIK3C3, DNAJB14, SERPINH1, MND1, GCLM, MED31, CERT1, CWF19L2, MRPL41, CCNB2, GYS1, RO60, RNASEL, DMXL1, FBRSL1, UBE2J1, STRN3, ZNF317, DOHH, FOXP4, ANTXR1, MYG1, GGA3, ASCC2, BANP, TANC2, SUDS3, TAL1, ERAL1, ZMIZ1, AP2M1, TTC5, SUMO2, CCDC125, NSD1, OXCT1, PMFBP1, KCTD5, MRM3, RNF14, SGPP1, METAP2, TPMT, PCCB, ZRANB2, TANGO6, TLK1, LRP4, MCU, QTRT1, STXBP1, PRP4K, ZWINT, RFT1, VPS39, CERS6, CPAP, HIPK1, MYADM, SCD5, SNX27, RPA3, PSME4, MFN2, WDR75, BAG5, DGKH, CD1C, ABR, ZNF791, NDUFA7, CAMK2D, USP20, NUF2, GAS2, PARP16, EIF5, GTF2F1, TIMM44, NDUFS6, HDGFL2, STAMBP, SIN3B, ZBTB40, MIA3, NEU3, BET1, MRPL20, PPP2R5E, RASGRP2, RTTN, PNPT1, SLC39A14, DYNLL1, ZNF184, CDYL, DHX33, TMEM231, ZBTB17, FBXO38, RBM34, NPTN, CD81, BAP1, PRMT7, SPCS3, RBM19, RPGR, VLDLR, GPATCH11, TET2, PEX19, NAA30, CLGN, EIF1, DLG5, SLC9A1, TTF1, SMYD3, COL1A2, PLCB3, LGALS3BP, ZKSCAN8, CTR9, YME1L1, PPFIA3, DENND6A, PRIM1, CFAP97, CSTF2, PHF19, NSL1, EPHB2, RPA2, KMT2D, PIK3R1, NLRC3, EIF4A2, ZNHIT3, LIMK2, PLXND1, C5orf24, RDH14, WWP2, TAF5, DCTPP1, USP42, TANC1, ACSL1, NCOA7, ATP1B1, NELFCD, SNAPIN, KMT2B, FTSJ1, ALAD, ABHD5, CKAP4, MAD2L2, NCAPH2, YWHAB, CCP110, FAF1, GFI1, MEF2D, NPM1, GIMAP7, GNA15, TST, RAB3IP, NVL, LIN37, FGFR1, ALG9, NUDT4, S100A14, BRIP1, CDK8, RETSAT, SGO1, TTC9C, CLN6, PEAK1, PIGA, ASPRV1, NIPSNAP1, RPL35A, IGF1R, RAB39A, WASHC2C, SMARCA1, PHF14, CLTB, FHL2, ZNF462, PIP, LRRC42, CAPZA2, MAIP1, RAD54B, DTX2, TBC1D24, BCCIP, WDFY3, FAM120C, PMS1, GRK3, GPS1, MACROD1, LMBRD2, TYW3, KLK7, UBXN6, DHX34, TRMT44, STK11IP, LMNB2, RGPD1
Column: media-3.xlsx-Supplementary_Table_2-Unnamed_93
Caption: the solid support. The total tally of identified proteins stood at 3602 (Figure 2A, **Supplementary Table 1**)

Paper: PMC10055316 (part 2 of 2)
